Paper: PMC9880519 (part 6 of 9)
Gene lists read by software from the paper's tables and supplementary files (Rummagene). Names were converted to human gene symbols, whatever the organism studied; row order is not kept.

Column: PUL2-13-e12191-s003.xlsx-Sheet1-Unnamed_429
Caption: their association with complicated COVID‐19 infection. The endophenotype‐associated genes can be found in File **S3**  Supporting information  Click here for additional data file
Genes (8): CCNE1 CPEB4 HTR4 IRS2 NRF1 PYDC2 SLA2 VPS51

Column: PUL2-13-e12191-s003.xlsx-Sheet1-Unnamed_430
Caption: their association with complicated COVID‐19 infection. The endophenotype‐associated genes can be found in File **S3**  Supporting information  Click here for additional data file
Genes (7): C2 CCNE2 HP KCNIP4 MMAB ROR2 SOX17

Column: PUL2-13-e12191-s003.xlsx-Sheet1-Unnamed_431
Caption: their association with complicated COVID‐19 infection. The endophenotype‐associated genes can be found in File **S3**  Supporting information  Click here for additional data file
Genes (7): ABL1 CCNF FGF1 HRG PTK6 SOST TSHR

Column: PUL2-13-e12191-s003.xlsx-Sheet1-Unnamed_432
Caption: their association with complicated COVID‐19 infection. The endophenotype‐associated genes can be found in File **S3**  Supporting information  Click here for additional data file
Genes (8): ANKRD27 APIP CDC6 HHEX MRE11 NOD2 NR1H2 PANX1

Column: PUL2-13-e12191-s003.xlsx-Sheet1-Unnamed_433
Caption: their association with complicated COVID‐19 infection. The endophenotype‐associated genes can be found in File **S3**  Supporting information  Click here for additional data file
Genes (8): CDC7 FN1 GDF9 HGF IRAK4 PGAM1 THBS1 ZNRF3

Column: PUL2-13-e12191-s003.xlsx-Sheet1-Unnamed_434
Caption: their association with complicated COVID‐19 infection. The endophenotype‐associated genes can be found in File **S3**  Supporting information  Click here for additional data file
Genes (8): ALOX15 CHAF1A FLOT2 HLA-A MAF1 NR4A1 PLCE1 TGFB2

Column: PUL2-13-e12191-s003.xlsx-Sheet1-Unnamed_435
Caption: their association with complicated COVID‐19 infection. The endophenotype‐associated genes can be found in File **S3**  Supporting information  Click here for additional data file
Genes (8): APOBEC3G CIAO1 IL12B ITGB2 PAK1 RIMS1 SLX4 TIMP3

Column: PUL2-13-e12191-s003.xlsx-Sheet1-Unnamed_436
Caption: their association with complicated COVID‐19 infection. The endophenotype‐associated genes can be found in File **S3**  Supporting information  Click here for additional data file
Genes (8): CORT DUOX2 IL12A IL38 ITGA3 SV2C TIMP2 TIMP4

Column: PUL2-13-e12191-s003.xlsx-Sheet1-Unnamed_437
Caption: their association with complicated COVID‐19 infection. The endophenotype‐associated genes can be found in File **S3**  Supporting information  Click here for additional data file
Genes (8): CSE1L ELMO1 IL17A IL17RC LIG4 NOX4 NT5C2 TERT

Column: PUL2-13-e12191-s003.xlsx-Sheet1-Unnamed_438
Caption: their association with complicated COVID‐19 infection. The endophenotype‐associated genes can be found in File **S3**  Supporting information  Click here for additional data file
Genes (8): APLF DDX11 FCGR3B JAK2 MAP3K7 NUPR1 PAH RSPO3

Column: PUL2-13-e12191-s003.xlsx-Sheet1-Unnamed_439
Caption: their association with complicated COVID‐19 infection. The endophenotype‐associated genes can be found in File **S3**  Supporting information  Click here for additional data file
Genes (8): DDX18 FCGR3A FZD6 GAN KCNJ11 NCSTN TAP1 TNFRSF11B

Column: PUL2-13-e12191-s003.xlsx-Sheet1-Unnamed_440
Caption: their association with complicated COVID‐19 infection. The endophenotype‐associated genes can be found in File **S3**  Supporting information  Click here for additional data file
Genes (8): DDX21 FTL GBF1 KCNQ1 KDM1A P2RY1 SLC23A1 TLR10

Column: PUL2-13-e12191-s003.xlsx-Sheet1-Unnamed_441
Caption: their association with complicated COVID‐19 infection. The endophenotype‐associated genes can be found in File **S3**  Supporting information  Click here for additional data file
Genes (8): ACAT1 BHLHE41 DDX23 LEP NAT1 PCSK9 PKP1 USP9Y

Column: PUL2-13-e12191-s003.xlsx-Sheet1-Unnamed_442
Caption: their association with complicated COVID‐19 infection. The endophenotype‐associated genes can be found in File **S3**  Supporting information  Click here for additional data file
Genes (8): ANGPT2 BRAP DGCR2 IL13 LEPR NR1I2 SBSPON ZEB2

Column: PUL2-13-e12191-s003.xlsx-Sheet1-Unnamed_443
Caption: their association with complicated COVID‐19 infection. The endophenotype‐associated genes can be found in File **S3**  Supporting information  Click here for additional data file
Genes (8): ANGPT1 CASP1 CD4 DHCR24 IL34 IL6ST LGALS3 TNFAIP1

Column: PUL2-13-e12191-s003.xlsx-Sheet1-Unnamed_444
Caption: their association with complicated COVID‐19 infection. The endophenotype‐associated genes can be found in File **S3**  Supporting information  Click here for additional data file
Genes (8): BLOC1S2 DHCR7 ENPP2 GSTO1 IL4R LIG4 TGFB3 ZMIZ2

Column: PUL2-13-e12191-s003.xlsx-Sheet1-Unnamed_445
Caption: their association with complicated COVID‐19 infection. The endophenotype‐associated genes can be found in File **S3**  Supporting information  Click here for additional data file
Genes (8): DHFR DUSP3 GPI IL18RAP INSR LMAN1 TAF3 TBK1

Column: PUL2-13-e12191-s003.xlsx-Sheet1-Unnamed_446
Caption: their association with complicated COVID‐19 infection. The endophenotype‐associated genes can be found in File **S3**  Supporting information  Click here for additional data file
Genes (8): CD86 DHX35 GFRA1 IFNGR2 KCTD15 LMNA RORC TACC1

Column: PUL2-13-e12191-s003.xlsx-Sheet1-Unnamed_447
Caption: their association with complicated COVID‐19 infection. The endophenotype‐associated genes can be found in File **S3**  Supporting information  Click here for additional data file
Genes (8): ABCG2 DKC1 GAS6 IFNGR1 LTBP1 NLRP10 TNFSF14 XRCC3

Column: PUL2-13-e12191-s003.xlsx-Sheet1-Unnamed_448
Caption: their association with complicated COVID‐19 infection. The endophenotype‐associated genes can be found in File **S3**  Supporting information  Click here for additional data file
Genes (8): CAND1 CD58 DLAT GCA GCLC GJA1 IL1R2 LTBP2

Column: PUL2-13-e12191-s003.xlsx-Sheet1-Unnamed_449
Caption: their association with complicated COVID‐19 infection. The endophenotype‐associated genes can be found in File **S3**  Supporting information  Click here for additional data file
Genes (8): BACH2 CD4 EBNA1BP2 EXT1 GRK4 IRX3 ITGA2 LTBP3

Column: PUL2-13-e12191-s003.xlsx-Sheet1-Unnamed_450
Caption: their association with complicated COVID‐19 infection. The endophenotype‐associated genes can be found in File **S3**  Supporting information  Click here for additional data file
Genes (8): EIF2B3 EPOR HABP2 IL21 LTC4S REN SLC39A7 TAX1BP3

Column: PUL2-13-e12191-s003.xlsx-Sheet1-Unnamed_451
Caption: their association with complicated COVID‐19 infection. The endophenotype‐associated genes can be found in File **S3**  Supporting information  Click here for additional data file
Genes (8): CD34 CP EIF2S1 HBB LUM PPP1R3B RAC1 RBM5

Column: PUL2-13-e12191-s003.xlsx-Sheet1-Unnamed_452
Caption: their association with complicated COVID‐19 infection. The endophenotype‐associated genes can be found in File **S3**  Supporting information  Click here for additional data file
Genes (8): ANTXR2 CYBRD1 ELK1 GLO1 IRF7 LYN PTGFR SMAD6

Column: PUL2-13-e12191-s003.xlsx-Sheet1-Unnamed_453
Caption: their association with complicated COVID‐19 infection. The endophenotype‐associated genes can be found in File **S3**  Supporting information  Click here for additional data file
Genes (8): ARHGEF2 CXCR3 CYP17A1 EXO1 KIR2DL4 LYST MAPK1 UTP20

Column: PUL2-13-e12191-s003.xlsx-Sheet1-Unnamed_454
Caption: their association with complicated COVID‐19 infection. The endophenotype‐associated genes can be found in File **S3**  Supporting information  Click here for additional data file
Genes (8): CEACAM7 CYP24A1 FANCG GH1 GNL1 KDM2B KIR2DS1 SOD3

Column: PUL2-13-e12191-s003.xlsx-Sheet1-Unnamed_455
Caption: their association with complicated COVID‐19 infection. The endophenotype‐associated genes can be found in File **S3**  Supporting information  Click here for additional data file
Genes (8): BPI CEACAM3 FASN FOXO1 IL20RB KIR2DS3 LILRB1 OTUD7A

Column: PUL2-13-e12191-s003.xlsx-Sheet1-Unnamed_456
Caption: their association with complicated COVID‐19 infection. The endophenotype‐associated genes can be found in File **S3**  Supporting information  Click here for additional data file
Genes (8): CEBPD FBXO5 FGFR4 KIR2DS4 LYST RICTOR SFTPB TRPV3

Column: PUL2-13-e12191-s003.xlsx-Sheet1-Unnamed_457
Caption: their association with complicated COVID‐19 infection. The endophenotype‐associated genes can be found in File **S3**  Supporting information  Click here for additional data file
Genes (8): CEACAM5 CLEC7A DCC FEN1 FOXJ1 KIR2DS5 MRAS TNFSF12

Column: PUL2-13-e12191-s003.xlsx-Sheet1-Unnamed_458
Caption: their association with complicated COVID‐19 infection. The endophenotype‐associated genes can be found in File **S3**  Supporting information  Click here for additional data file
Genes (8): ABI1 CYP2E1 FUS G3BP1 GPR183 KIR3DL1 MTHFD1L RXRA

Column: PUL2-13-e12191-s003.xlsx-Sheet1-Unnamed_459
Caption: their association with complicated COVID‐19 infection. The endophenotype‐associated genes can be found in File **S3**  Supporting information  Click here for additional data file
Genes (8): ACTG1 AKR1C1 CFB CSF3 DNM3 GART KIR3DL2 VIPR1

Column: PUL2-13-e12191-s003.xlsx-Sheet1-Unnamed_460
Caption: their association with complicated COVID‐19 infection. The endophenotype‐associated genes can be found in File **S3**  Supporting information  Click here for additional data file
Genes (8): CCKBR CCL21 GCSH IRS2 KIR3DS1 MARK2 STK11 ZNF366

Column: PUL2-13-e12191-s003.xlsx-Sheet1-Unnamed_461
Caption: their association with complicated COVID‐19 infection. The endophenotype‐associated genes can be found in File **S3**  Supporting information  Click here for additional data file
Genes (8): CARD9 CTLA4 DPP4 GEMIN6 KLK1 NAT8 SERPINE2 SLC30A8

Column: PUL2-13-e12191-s003.xlsx-Sheet1-Unnamed_462
Caption: their association with complicated COVID‐19 infection. The endophenotype‐associated genes can be found in File **S3**  Supporting information  Click here for additional data file
Genes (8): ARNT CELSR2 CLEC4C DNAH5 GK JAK1 KALRN PON3

Column: PUL2-13-e12191-s003.xlsx-Sheet1-Unnamed_463
Caption: their association with complicated COVID‐19 infection. The endophenotype‐associated genes can be found in File **S3**  Supporting information  Click here for additional data file
Genes (8): CASP3 CTSG DUSP10 EGFR GLRX2 IL33 KRT19 PIK3CG

Column: PUL2-13-e12191-s003.xlsx-Sheet1-Unnamed_464
Caption: their association with complicated COVID‐19 infection. The endophenotype‐associated genes can be found in File **S3**  Supporting information  Click here for additional data file
Genes (8): CD300LG EGR1 GMNN IL18RAP NTRK3 PIK3CB PLB1 RHOC

Column: PUL2-13-e12191-s003.xlsx-Sheet1-Unnamed_465
Caption: their association with complicated COVID‐19 infection. The endophenotype‐associated genes can be found in File **S3**  Supporting information  Click here for additional data file
Genes (8): ADIPOR1 AFF3 AHR GNPDA1 IL11 IL18R1 PECAM1 SYK

Column: PUL2-13-e12191-s003.xlsx-Sheet1-Unnamed_466
Caption: their association with complicated COVID‐19 infection. The endophenotype‐associated genes can be found in File **S3**  Supporting information  Click here for additional data file
Genes (8): DEFB104A ELF5 GRB2 GRWD1 NCF2 RGS6 RHOG TMBIM4

Column: PUL2-13-e12191-s003.xlsx-Sheet1-Unnamed_467
Caption: their association with complicated COVID‐19 infection. The endophenotype‐associated genes can be found in File **S3**  Supporting information  Click here for additional data file
Genes (8): EDN2 GTPBP4 IFNL2 LBP MARK2 MVK PLA1A PPT2

Column: PUL2-13-e12191-s003.xlsx-Sheet1-Unnamed_468
Caption: their association with complicated COVID‐19 infection. The endophenotype‐associated genes can be found in File **S3**  Supporting information  Click here for additional data file
Genes (8): CLEC1B ENG H2AX IGFBP7 LCK LY86 LY96 MMP16

Column: PUL2-13-e12191-s003.xlsx-Sheet1-Unnamed_469
Caption: their association with complicated COVID‐19 infection. The endophenotype‐associated genes can be found in File **S3**  Supporting information  Click here for additional data file
Genes (8): DNMT3B H3C4 ITGA2 KCNE2 NUMBL PAFAH1B1 SERPINA5 SKP1

Column: PUL2-13-e12191-s003.xlsx-Sheet1-Unnamed_470
Caption: their association with complicated COVID‐19 infection. The endophenotype‐associated genes can be found in File **S3**  Supporting information  Click here for additional data file
Genes (7): BMX CD300A DMPK HMBS ITGA2B NOTCH4 PCBD1

Column: PUL2-13-e12191-s003.xlsx-Sheet1-Unnamed_471
Caption: their association with complicated COVID‐19 infection. The endophenotype‐associated genes can be found in File **S3**  Supporting information  Click here for additional data file
Genes (7): CD300LF HMGA1 ITGAE PAXBP1 PRKN REG3A RPS6KA3

Column: PUL2-13-e12191-s003.xlsx-Sheet1-Unnamed_472
Caption: their association with complicated COVID‐19 infection. The endophenotype‐associated genes can be found in File **S3**  Supporting information  Click here for additional data file
Genes (7): CST3 ELF4 IARS1 ITGAV OXTR P2RY1 TXN

Column: PUL2-13-e12191-s003.xlsx-Sheet1-Unnamed_473
Caption: their association with complicated COVID‐19 infection. The endophenotype‐associated genes can be found in File **S3**  Supporting information  Click here for additional data file
Genes (7): ACR CLEC4G ID1 ITGB3 LYPD4 MSH2 ROBO1

Column: PUL2-13-e12191-s003.xlsx-Sheet1-Unnamed_474
Caption: their association with complicated COVID‐19 infection. The endophenotype‐associated genes can be found in File **S3**  Supporting information  Click here for additional data file
Genes (7): GFI1B IDE IL23R ITIH1 MT2A PSD VAMP7

Column: PUL2-13-e12191-s003.xlsx-Sheet1-Unnamed_475
Caption: their association with complicated COVID‐19 infection. The endophenotype‐associated genes can be found in File **S3**  Supporting information  Click here for additional data file
Genes (7): COLEC10 CTRL IDH3A KCNA5 MTTP PRTN3 TES

Column: PUL2-13-e12191-s003.xlsx-Sheet1-Unnamed_476
Caption: their association with complicated COVID‐19 infection. The endophenotype‐associated genes can be found in File **S3**  Supporting information  Click here for additional data file
Genes (7): CTNNA2 ILF3 KYAT3 MTR OTP TLR1 ZNF699

Column: PUL2-13-e12191-s003.xlsx-Sheet1-Unnamed_477
Caption: their association with complicated COVID‐19 infection. The endophenotype‐associated genes can be found in File **S3**  Supporting information  Click here for additional data file
Genes (7): CYLD EAF2 IPO4 JUNB KCNE1 LTA MTRR

Column: PUL2-13-e12191-s003.xlsx-Sheet1-Unnamed_478
Caption: their association with complicated COVID‐19 infection. The endophenotype‐associated genes can be found in File **S3**  Supporting information  Click here for additional data file
Genes (7): GLP2R KIR2DL1 MX1 NHSL3 PRKCD TNF VTI1A

Column: PUL2-13-e12191-s003.xlsx-Sheet1-Unnamed_479
Caption: their association with complicated COVID‐19 infection. The endophenotype‐associated genes can be found in File **S3**  Supporting information  Click here for additional data file
Genes (7): ANGPT1 CSF1 IMPACT IRF4 KIF23 MUC1 PRAMEF17

Column: PUL2-13-e12191-s003.xlsx-Sheet1-Unnamed_480
Caption: their association with complicated COVID‐19 infection. The endophenotype‐associated genes can be found in File **S3**  Supporting information  Click here for additional data file
Genes (7): CP IRF7 LETM1 MYLK PITX3 PPL WASHC1

Column: PUL2-13-e12191-s003.xlsx-Sheet1-Unnamed_481
Caption: their association with complicated COVID‐19 infection. The endophenotype‐associated genes can be found in File **S3**  Supporting information  Click here for additional data file
Genes (7): CPS1 ENTPD5 HSPA14 IRS1 LMNB2 PCBP2 POU3F1

Column: PUL2-13-e12191-s003.xlsx-Sheet1-Unnamed_482
Caption: their association with complicated COVID‐19 infection. The endophenotype‐associated genes can be found in File **S3**  Supporting information  Click here for additional data file
Genes (7): CCR2 GP6 IRAK2 LRP8 NHS PRKCA TMPRSS11B

Column: PUL2-13-e12191-s003.xlsx-Sheet1-Unnamed_483
Caption: their association with complicated COVID‐19 infection. The endophenotype‐associated genes can be found in File **S3**  Supporting information  Click here for additional data file
Genes (7): CER1 CRIP3 GNPDA2 IL31RA IRF2 MAD2L1 UBASH3A

Column: PUL2-13-e12191-s003.xlsx-Sheet1-Unnamed_484
Caption: their association with complicated COVID‐19 infection. The endophenotype‐associated genes can be found in File **S3**  Supporting information  Click here for additional data file
Genes (7): CCR3 IDO1 IRF4 LGALS3BP MAZ PDCD6 TREM2

Column: PUL2-13-e12191-s003.xlsx-Sheet1-Unnamed_485
Caption: their association with complicated COVID‐19 infection. The endophenotype‐associated genes can be found in File **S3**  Supporting information  Click here for additional data file
Genes (6): IL13RA1 ITGB1 MCFD2 STX1B TESPA1 TET1

Column: PUL2-13-e12191-s003.xlsx-Sheet1-Unnamed_486
Caption: their association with complicated COVID‐19 infection. The endophenotype‐associated genes can be found in File **S3**  Supporting information  Click here for additional data file
Genes (7): AVPR1A IL15 KLK3 LACTB MARCKSL1 MCM10 PSMD14

Column: PUL2-13-e12191-s003.xlsx-Sheet1-Unnamed_487
Caption: their association with complicated COVID‐19 infection. The endophenotype‐associated genes can be found in File **S3**  Supporting information  Click here for additional data file
Genes (7): BCL2 BTNL8 DNAAF3 IL16 MCM2 PRKAA1 TIRAP

Column: PUL2-13-e12191-s003.xlsx-Sheet1-Unnamed_488
Caption: their association with complicated COVID‐19 infection. The endophenotype‐associated genes can be found in File **S3**  Supporting information  Click here for additional data file
Genes (7): AP2A2 APP CHUK GPNMB IL6R MCM3 SELPLG

Column: PUL2-13-e12191-s003.xlsx-Sheet1-Unnamed_489
Caption: their association with complicated COVID‐19 infection. The endophenotype‐associated genes can be found in File **S3**  Supporting information  Click here for additional data file
Genes (7): CCL13 HOXA3 IDH2 IL6ST MCM4 OSBPL10 PGM1

Column: PUL2-13-e12191-s003.xlsx-Sheet1-Unnamed_490
Caption: their association with complicated COVID‐19 infection. The endophenotype‐associated genes can be found in File **S3**  Supporting information  Click here for additional data file
Genes (7): BDKRB2 CISH IL11RA KDM5B MANBA MCM5 RERE

Column: PUL2-13-e12191-s003.xlsx-Sheet1-Unnamed_491
Caption: their association with complicated COVID‐19 infection. The endophenotype‐associated genes can be found in File **S3**  Supporting information  Click here for additional data file
Genes (7): CCL7 MCM6 MTR PIK3R2 PLAUR SIRT1 SLC22A12

Column: PUL2-13-e12191-s003.xlsx-Sheet1-Unnamed_492
Caption: their association with complicated COVID‐19 infection. The endophenotype‐associated genes can be found in File **S3**  Supporting information  Click here for additional data file
Genes (7): EPCAM LST1 MELK PLCB2 SHBG SLC26A8 TUSC2

Column: PUL2-13-e12191-s003.xlsx-Sheet1-Unnamed_493
Caption: their association with complicated COVID‐19 infection. The endophenotype‐associated genes can be found in File **S3**  Supporting information  Click here for additional data file
Genes (7): EEF1E1 ERAS GRIN3A MFN2 PLCB3 PROS1 RNF168

Column: PUL2-13-e12191-s003.xlsx-Sheet1-Unnamed_494
Caption: their association with complicated COVID‐19 infection. The endophenotype‐associated genes can be found in File **S3**  Supporting information  Click here for additional data file
Genes (6): ADAM8 FES HPSE MASP1 MLLT10 PLCB4

Column: PUL2-13-e12191-s003.xlsx-Sheet1-Unnamed_495
Caption: their association with complicated COVID‐19 infection. The endophenotype‐associated genes can be found in File **S3**  Supporting information  Click here for additional data file
Genes (6): DDIT4 FGL2 HTRA1 MNS1 PLCD1 SIRPA

Column: PUL2-13-e12191-s003.xlsx-Sheet1-Unnamed_496
Caption: their association with complicated COVID‐19 infection. The endophenotype‐associated genes can be found in File **S3**  Supporting information  Click here for additional data file
Genes (6): ATP8B1 FASTK GATA1 KDM5D MAPK8 MPHOSPH9

Column: PUL2-13-e12191-s003.xlsx-Sheet1-Unnamed_497
Caption: their association with complicated COVID‐19 infection. The endophenotype‐associated genes can be found in File **S3**  Supporting information  Click here for additional data file
Genes (6): CHAT FLCN GZMM MRPL40 PGR PTGER4

Column: PUL2-13-e12191-s003.xlsx-Sheet1-Unnamed_498
Caption: their association with complicated COVID‐19 infection. The endophenotype‐associated genes can be found in File **S3**  Supporting information  Click here for additional data file
Genes (6): EAF2 MRPL46 NAT2 PLCG1 PTEN SLC26A6

Column: PUL2-13-e12191-s003.xlsx-Sheet1-Unnamed_499
Caption: their association with complicated COVID‐19 infection. The endophenotype‐associated genes can be found in File **S3**  Supporting information  Click here for additional data file
Genes (6): KIR2DL5A MED12L MRPS12 NCF1 PLCG2 VTI1B

Column: PUL2-13-e12191-s003.xlsx-Sheet1-Unnamed_500
Caption: their association with complicated COVID‐19 infection. The endophenotype‐associated genes can be found in File **S3**  Supporting information  Click here for additional data file
Genes (6): AP1M1 DUOX1 MTHFD1 PTGER1 RIPK3 SLC16A10

Column: PUL2-13-e12191-s003.xlsx-Sheet1-Unnamed_501
Caption: their association with complicated COVID‐19 infection. The endophenotype‐associated genes can be found in File **S3**  Supporting information  Click here for additional data file
Genes (6): BPIFA1 CCR7 NASP OCA2 PAXIP1 RAC2

Column: PUL2-13-e12191-s003.xlsx-Sheet1-Unnamed_502
Caption: their association with complicated COVID‐19 infection. The endophenotype‐associated genes can be found in File **S3**  Supporting information  Click here for additional data file
Genes (6): ADH1B CFHR5 DAZAP1 KIDINS220 NEK4 TLR8

Column: PUL2-13-e12191-s003.xlsx-Sheet1-Unnamed_503
Caption: their association with complicated COVID‐19 infection. The endophenotype‐associated genes can be found in File **S3**  Supporting information  Click here for additional data file
Genes (6): CCND1 CNR1 NME1 PDE1B RPS6 TLR10

Column: PUL2-13-e12191-s003.xlsx-Sheet1-Unnamed_504
Caption: their association with complicated COVID‐19 infection. The endophenotype‐associated genes can be found in File **S3**  Supporting information  Click here for additional data file
Genes (6): ATP7A CNR2 NOLC1 PDGFB PLA2G2A SCARB1

Column: PUL2-13-e12191-s003.xlsx-Sheet1-Unnamed_505
Caption: their association with complicated COVID‐19 infection. The endophenotype‐associated genes can be found in File **S3**  Supporting information  Click here for additional data file
Genes (6): C1S GDF15 LYPLAL1 NUP160 PAK2 RPL23A

Column: PUL2-13-e12191-s003.xlsx-Sheet1-Unnamed_506
Caption: their association with complicated COVID‐19 infection. The endophenotype‐associated genes can be found in File **S3**  Supporting information  Click here for additional data file
Genes (6): COL1A1 DPP8 IKBKE NUP205 PECAM1 RHBDF1

Column: PUL2-13-e12191-s003.xlsx-Sheet1-Unnamed_507
Caption: their association with complicated COVID‐19 infection. The endophenotype‐associated genes can be found in File **S3**  Supporting information  Click here for additional data file
Genes (6): ATG5 COL3A1 EIF4G1 KCNN4 NUP43 PIK3CA

Column: PUL2-13-e12191-s003.xlsx-Sheet1-Unnamed_508
Caption: their association with complicated COVID‐19 infection. The endophenotype‐associated genes can be found in File **S3**  Supporting information  Click here for additional data file
Genes (6): COL4A1 LIPG MEFV NUP98 PIK3CB SSTR1

Column: PUL2-13-e12191-s003.xlsx-Sheet1-Unnamed_509
Caption: their association with complicated COVID‐19 infection. The endophenotype‐associated genes can be found in File **S3**  Supporting information  Click here for additional data file
Genes (6): BIRC7 COL4A2 FFAR2 NUSAP1 PIK3CD TNFRSF11A

Column: PUL2-13-e12191-s003.xlsx-Sheet1-Unnamed_510
Caption: their association with complicated COVID‐19 infection. The endophenotype‐associated genes can be found in File **S3**  Supporting information  Click here for additional data file
Genes (6): CEP43 NVL OSR1 PIK3R1 TAPBP TNFSF14

Column: PUL2-13-e12191-s003.xlsx-Sheet1-Unnamed_511
Caption: their association with complicated COVID‐19 infection. The endophenotype‐associated genes can be found in File **S3**  Supporting information  Click here for additional data file
Genes (6): BIRC2 OAZ1 PIK3R2 RPS4X TAP2 UBR3

Column: PUL2-13-e12191-s003.xlsx-Sheet1-Unnamed_512
Caption: their association with complicated COVID‐19 infection. The endophenotype‐associated genes can be found in File **S3**  Supporting information  Click here for additional data file
Genes (6): CPNE4 ODC1 PDPK1 PKHD1 STAT5A STAT6

Column: PUL2-13-e12191-s003.xlsx-Sheet1-Unnamed_513
Caption: their association with complicated COVID‐19 infection. The endophenotype‐associated genes can be found in File **S3**  Supporting information  Click here for additional data file
Genes (6): ALDH3A1 IL18BP OIP5 PLA2G2A SEMG1 STAT6

Column: PUL2-13-e12191-s003.xlsx-Sheet1-Unnamed_514
Caption: their association with complicated COVID‐19 infection. The endophenotype‐associated genes can be found in File **S3**  Supporting information  Click here for additional data file
Genes (6): BIRC3 PA2G4 PLA2G4A STAT1 TCN2 TRIB1

Column: PUL2-13-e12191-s003.xlsx-Sheet1-Unnamed_515
Caption: their association with complicated COVID‐19 infection. The endophenotype‐associated genes can be found in File **S3**  Supporting information  Click here for additional data file
Genes (6): CDKN1A LRP5 PAIP1 PLAT S100B TFPI

Column: PUL2-13-e12191-s003.xlsx-Sheet1-Unnamed_516
Caption: their association with complicated COVID‐19 infection. The endophenotype‐associated genes can be found in File **S3**  Supporting information  Click here for additional data file
Genes (6): HMGA1 PAK1IP1 PTGS1 SOCS1 TGFBR1 TLR6

Column: PUL2-13-e12191-s003.xlsx-Sheet1-Unnamed_517
Caption: their association with complicated COVID‐19 infection. The endophenotype‐associated genes can be found in File **S3**  Supporting information  Click here for additional data file
Genes (6): CALML5 IRF1 KLF2 PCYT2 RGMA TGFBR2

Column: PUL2-13-e12191-s003.xlsx-Sheet1-Unnamed_518
Caption: their association with complicated COVID‐19 infection. The endophenotype‐associated genes can be found in File **S3**  Supporting information  Click here for additional data file
Genes (5): IL18R1 MCOLN1 PDCD2 STAMBP TSPO

Column: PUL2-13-e12191-s003.xlsx-Sheet1-Unnamed_519
Caption: their association with complicated COVID‐19 infection. The endophenotype‐associated genes can be found in File **S3**  Supporting information  Click here for additional data file
Genes (6): IL27 MADCAM1 PIAS3 PKMYT1 PSMA3 THBS4
